Source: Rummagene, which extracts columns of genes from supplementary tables. Genes are given as human symbols even where the study used another organism, and not in the table's order.

Genes (276): GARIN5B HSPB1 BSND ANO7 SLC2A7 TSNARE1 MYO10 ALPK3 COX19 SRSF6 DENND6B IGHMBP2 FAM167A IL13 FABP9 IQSEC1 GJD4 TTC38 WDR20 TBCD SLC25A47 CIMAP3 RNF222 CDC42BPB VAC14 STK39 ZC3H12D ALOX15 OGFOD2 GAK TBX6 STEAP4 UQCC4 GLI3 ASCL2 CHN2 SLC15A4 TRIM29 CRIM1 TRAPPC12 ARHGAP22 SERPINB4 ANKRD33B ZFPM1 IGF1R MGMT ETF1 SIX2 ARHGEF26 NPBWR2 MARK4 DIS3L LDB1 TBL2 OSBP2 MAML3 KLHDC7B PRAM1 CCN5 IFITM5 MICA SOX13 SLC51A POU3F2 C1orf146 RAB3B NPY1R PRKAG2 COL8A2 WASF3 DTX1 APCDD1L PTGDR BHMT MLNR CSMD1 BHLHA9 FH HOXC9 FOXH1 CHST15 BRSK2 ARHGAP18 EEFSEC DOCK4 ENPP7 ODF1 SOSTDC1 RPH3AL SORCS2 RND3 AHSG KATNBL1 ZFHX4 SAMD5 CCL7 SH3RF3 KNDC1 GABARAPL1 CAMTA1 TEF RFTN1 BATF ERC2 KRT77 FNTB SLC9A8 SHANK2 NFIL3 FFAR2 TBC1D16 NLRC4 GBX1 GTF3A ZNF836 SGMS1 TMEM114 EPHB3 FOXK2 CELF2 RAB19 ZFYVE28 C1QL2 PDE4DIP HLA-DQB2 TMEM150B NISCH RIMBP2 TGM1 CNTNAP2 FHAD1 SCARA5 PKD2L1 XYLT2 DTWD2 VTI1A PPP2R2C WDR90 TMEM201 DDX55 CHRNA7 C1QA TRIO DCP1B PRKCZ GATA4 FNDC11 RPS6KB2 ERGIC1 COG7 CLEC3B PLEKHG4B ZBTB46 SCGB1D4 TTYH3 DHRS7B ATAT1 CPLANE1 CSPG4 SDK1 C18orf32 ADARB2 COL9A3 LMX1B ZC3H4 APOC2 CGNL1 EXD3 DOC2A VPS18 MCU ZNF69 DNAL1 CSE1L CCNP LMF1 TDRD12 SURF2 CES3 INPP5A P2RX4 UBASH3B RTN4RL2 GPR68 EHBP1L1 NANOS3 RBM47 ACSM1 CAVIN2 SH3BP5L SNAP47 CLDN6 UCN EGFL8 VAT1 TMEM63B ING5 OLIG2 CLEC16A PLEKHA7 ARG1 TLL2 PDGFRL CARD14 ADAMTS12 LRRFIP1 SPSB4 CACNA1E CROCC ADAMTSL5 TBC1D8 FMNL2 ST14 SEMA5B ZNF607 POGLUT3 MT1G TNXB RANBP10 CHRNA2 EFR3A TNFSF9 RAB2A EPAS1 KCTD5 TLE1 KLHL29 TCERG1L YWHAQ CRLF1 SLC1A1 LRMDA COMP FYCO1 CDH11 SBF1 TECR DQX1 MACROD1 PRRT1 SLC6A1 FOSL1 HES2 CPA2 TMEM243 SLC30A10 DPPA5 GPR6 MALL LMOD1 CHMP6 XKR3 ZNF831 NID1 ANKRD11 ACVRL1 CRX ACAD8 CCDC6 KRTAP9-2 RASL11B PXDN SNX29 FZD3 GALNT18 KCNK3 CBX8 C1QTNF4 CALML3 RNASEH2C GJB2 SMIM24 JARID2 AP1M2 ECE1 TMEM82
Column: 13287_2018_1118_MOESM11_ESM.xlsx-Methylation_autosomes_-_Muscle-UCSC_REFGENE_NAME
Caption: than 50% of the differentially methylated CpG sites observed in myotubes (6539 out of **11**)  DNA methylation and mRNA expression data in skeletal muscle from women (N = 7) and men (N = 10–12). Different Excel sheets correspond to DNA methylation data and mRNA expression data respectively. (XLSX 1230 kb)

Genes (133): IQCC CLASP1 SACK1F TMED7 RAPH1 ZNF837 GCDH VCPIP1 STK38L CAMSAP2 SHOC2 SEL1L SLC30A9 KLC4 MAMSTR LDHB NDUFAF4 LMAN1 ZRSR2 RPL8 COQ3 MFSD1 GOLT1B WDR26 FNDC3B SRPK2 CACHD1 RASAL2 TRMT11 EPAS1 SLCO3A1 PTPN7 NUDT2 TMEM132B PPP1R12A TBC1D9 ZNF518A CREB5 ADCK5 TMEM267 FEM1B ACBD3 RANBP6 DLGAP4 SYAP1 PDP1 WDR18 OSGEPL1 HECW2 CPS1 KPNA3 NBEA FAM241A SMO RBM27 USP9X GEMIN8 SLC30A7 KPNA4 ZNF706 PPHLN1 RAB6A FBXW2 CASP4 PUDP PPP1CB RPS23 RBPMS2 SERPINE2 IL6ST SH3BGRL2 ZBTB25 TLK1 EIF1AX BPGM MITD1 CYB5A RPL32 ERAP2 SLC39A6 AGFG1 ADAM15 KIDINS220 OSBPL8 KRABD4 PTPN2 MBTPS2 SUCO TMEM144 ST3GAL1 LMBRD2 DCUN1D1 PFDN4 HECTD4 PAIP1 LRP12 OXSM SPTLC1 FNIP2 FBXO11 SLC16A5 RIMOC1 HACL1 SIRT1 RNF14 PSMB8 CFH ABCE1 UNC5B LAMP2 MTFP1 RPS4X BCAT1 CLINT1 CTF1 EDEM3 TXLNG HSPA13 COG5 TFB1M HAPLN1 HOXB4 XRN1 SLC22A15 PRKX ZBTB44 ATP6V1B1 CMIP EDIL3 ZNF365 EIF2B4 MME MMP2
Column: 13287_2018_1118_MOESM6_ESM.xlsx-Myoblasts_women_vs_men-SYMBOL
Caption: genes with significantly different expression (q < 0.05) between women and men (Additional file **6**)  mRNA expression data from the HumanHT-12 Expression BeadChip (Illumina) in myoblasts and myotubes from 11 women and 13 men. Different Excel sheets correspond to different comparisons, i.e. myoblasts (women vs. men), myotubes (women vs. men), women (myoblasts vs. myotubes) and men (myoblasts vs. myotubes). (XLSX 2430 kb)

Genes (17): CREBRF FAM13B PUDP UBA1 RPS23 ZFP1 SYAP1 ZNF334 TXLNG ALDH1B1 CHTF8 PPFIBP1 KDM6A ZRSR2 RPS4X CREB5 WDR18
Column: 13287_2018_1118_MOESM6_ESM.xlsx-Myotubes_women_vs_men-SYMBOL

Genes (39): EPAS1 HAPLN1 SEL1L RAPH1 SLC16A5 CPS1 SHOC2 ST3GAL1 LRP12 EIF1AX HECW2 GEMIN8 FAM241A ZRSR2 KPNA3 CMIP CYB5A PPHLN1 RPS4X SERPINE2 PSMB8 FNDC3B SIRT1 RPS23 MFSD1 LAMP2 SYAP1 HSPA13 ATP6V1B1 COQ3 PRKX PTPN7 CLASP1 ZBTB44 MBTPS2 CREB5 LMBRD2 USP9X ZNF706
Column: 13287_2018_1118_MOESM7_ESM.xlsx-Myoblasts-Gene_Symbol
Caption: had significant changes (q < 0.05) in both mRNA expression and methylation (Additional file **7**)  Overlap between significant DNA methylation data and mRNA expression data in myoblasts and myotubes. DNA methylation and mRNA expression merged on annotated gene symbol for genes with significant differences in gene expression. Different Excel sheets correspond to different comparison, i.e. myoblasts (women vs men) and myotubes (women vs men), women (myoblasts vs. myotubes) and men (myoblasts vs. myotubes). (XLSX 2880 kb)

Genes (6): RPS4X ZRSR2 SYAP1 KDM6A UBA1 CREB5
Column: 13287_2018_1118_MOESM7_ESM.xlsx-Myotubes-Gene_Symbol

Genes (2097): BRD2 RPRD2 PGBD5 ANKRD11 TMEM132A RUFY3 POLB RBPJ FEZ2 COL11A1 MLLT11 ANKFY1 ABTB2 SLC38A1 NLGN4X TP53INP2 PLEKHA6 GDF6 FOLR1 XPO6 SLC48A1 MINDY3 MRPL2 MT1A AKIRIN1 PMM1 CLIC3 SLC39A1 SLC8A1 BACE2 CABLES1 RFC5 DNAJC24 TUBG1 BUD23 GPD1L ITGA11 THBS3 INO80E AP2S1 PLXDC2 IRAK1BP1 CD44 STXBP6 METTL27 CCDC59 ARHGDIA RBM42 ARHGAP10 GOT1 MYOM1 TACSTD2 SMARCD1 GADD45B C19orf12 TGFA NUDT5 IFFO2 SCYL2 TBC1D15 SNX8 GNAI2 TMCC1 PHLDB1 SLC2A1 NMT2 C18orf21 ITM2C HBP1 LYAR SERTAD4 ATL3 BIN1 HIRIP3 CINP SLC44A2 ZNF701 SLC15A3 PGK1 LMCD1 SYTL2 SGSM2 H2BC5 ABCC5 TRAK2 PIK3C2B METRNL HSPA1B SKA2 UROS NETO2 AP2M1 TRPM4 EIF4A1 SMAD7 NEB TRIM6 RUNX2 RAB35 DDA1 ATP11B VCAM1 TTC4 HIVEP3 SERPINB7 MXRA8 DOCK2 H4C3 TRIM8 NUP133 CYP26B1 GAS2L3 CCDC102A MIPOL1 GIPC1 MAST4 CANT1 CTSO SLC20A2 GAK DIP2A TEX2 MFAP3L PIK3IP1 ETV5 ADCY7 SCAMP2 FAM174B CASC3 NXT1 SP110 POLD3 CCND2 OSBPL3 CLDN12 SLC25A23 AKAP19 RTN4 CTDSPL MUSTN1 ISOC2 ATP1A2 UXT BTG1 WARS1 SLC3A2 NMNAT2 MYH3 RAPGEF1 TRAF4 LRCH1 MCM3 CLN3 CDH13 SBF1 PRR3 PELI2 CHMP4B CAST CPSF3 SLC25A25 ZNHIT1 GPD2 IGFBP3 HAX1 EDNRA COL6A1 GRPEL2 TMEM182 JAM3 SSU72 ZCCHC14 RPL4 PTGDS POLR3GL HRH1 NDUFA10 TOX2 BICD2 MRPL22 DCTD PDLIM7 NAE1 DTL SEMA6C CMIP GTF3C5 FTSJ1 CDC42EP3 SNX6 C14orf132 FMOD H2AC6 ASB1 COX11 BRF1 FNDC1 CENATAC POLE4 HLA-A POTEE NRG1 AURKB FMN2 MYO5A GATD3 SPRED2 FBXW4 UBE2Q2 FGFRL1 NNT WIPF1 FOXRED2 LDLRAD3 CARM1 RNF185 ARHGAP24 CSNK2A1 CDCA5 MCCC1 UHRF1 DDIT4L KLF6 RUVBL2 TTC39C NIPSNAP1 RHBDD2 SNRPB SNAP29 WDR81 SMIM43 SORT1 RNF19B KIF3B ZNF512B MRPL28 DLST ATP11C EBF3 KPNB1 OSGIN1 ASXL1 PPP1R14A GTF3A MDC1 ZIK1 USP15 PLIN3 ZHX2 VPS37D SGCG SCHIP1 BLM ACTN2 ZBTB47 PDE4A MEA1 KLHL5 CLCN6 ENO2 XRCC6 STAM GBE1 SIX1 MIX23 WT1 MAPK1 CLIP1 CNOT10 CAMSAP1 CYB5R3 SPAG7 ARHGEF2 PLXNB1 HERC4 OSGIN2 HDLBP RHOU UBE2E2 C1orf53 AVEN QTMAN RBMS3 PDLIM4 FAM53C HNRNPA2B1 ADAP1 NUP205 TRAPPC2 GNA12 DDX47 TP53BP1 KIF1C PHTF1 RNF115 ERN1 RELB PDK3 RTN4IP1 MT1M RGN RGL1 HMOX1 PSMA3 DOCK9 EIF4H PTGER1 ALCAM TNFRSF12A ISYNA1 PCNT CALHM6 PPP2R5C PLAU MRPL23 ZNF567 CACNA1S BECN1 MACIR ANXA7 CCNO PINX1 KANK4 ACTG2 COLQ CBLL1 CDK18 RWDD2A GNB5 MAP4K2 CALML4 VAPA SNIP1 RFWD3 SLC39A8 YIF1A ELOF1 ACOX1 KLHL3 RBM14 RAB15 ITGA6 SPRY2 CEP152 DHX16 SDF2 WDR33 XRCC3 SPATA18 POP7 RIPOR2 GDE1 KIT IL17RC XKR8 FAM20A ITPR3 DLG4 CCNDBP1 CDH15 RAB5C PPP1R16A KLHL30 COL1A1 ZBTB20 CRLF1 DVL3 PRPF31 PGS1 MBNL2 OXCT1 CFAP298 SPARC NT5C2 PRR5 EFR3B IL1RAP TPD52L1 BICRA NFAT5 VAMP8 RIOK3 PPP1R14C COP1 ITGA4 NEK11 FIP1L1 ZDHHC13 DYRK2 UBLCP1 SMAD3 DCTN1 ABTB3 FYN H2BC21 GTSE1 DCLK1 SEC11A STX12 MSRA XPO7 RAB3B ITPKA RUSC1 SP3 CSE1L POLR3C PDLIM5 PCDHB16 FBXW11 E2F4 EPHB1 ACAT2 PARP6 POLR1H MORN2 APOE SMPD4 FLNB SYNPO2L ASF1B DNAJC25-GNG10 TWIST1 TBP CDCA3 EIF2B2 ERP29 NLGN1 INTS15 RNPEP RNF121 ACOX2 PKIA CSNK1D EDIL3 ARIH2 CCDC90B CCDC47 VKORC1L1 TFAP2A TTLL12 INTS2 DUT HMGN1 RAD54L INO80C NCOA7 CENPI RPS6KA4 ODF2 CENPE COL6A3 DYSF PITRM1 FGL2 ZNF608 CLIP2 PDGFRB PFKFB3 SNX5 GATD1 CUL4A CDKN1A PEX5 HS3ST3A1 PARP1 PAIP2 UBE2C FASTKD4 VAX2 ARHGEF18 AP1S2 TAGLN2 PDLIM1 CBX5 ACVR1 TRIM54 TMEM100 MME PLOD3 RASA3 GPSM3 SLC4A4 CHPF SF3A2 EZR EXTL1 PCOLCE2 SHMT1 CPOX ENTPD6 NEFM GRSF1 YWHAZ TMEM79 PANK2 ZNF395 PTTG1IP DVL1 LHPP RBM3 FEN1 MTRFR NUAK1 FANCI CAPG AKR1C2 GDF15 DENND5A LRRC8D KCNB1 PFDN4 F10 CLTA NDE1 S100A13 AP1M1 INF2 H4C8 F3 POLR3A ASS1 MAD2L1 XPNPEP1 FBLN5 EVI5L NEK2 CPE MSI2 WASF3 DHRS4 PFKP SUSD2 RHOQ PUS7 SSBP3 TWSG1 CEP78 CHST14 NFKBIE TRAPPC9 HES4 CFD SLCO3A1 RBM38 LAMA5 CASZ1 PTPN14 NCAPD2 URGCP POGLUT3 ADCY3 HSPH1 RTN2 VPS45 TFCP2 USP37 ASB8 SLC4A2 CDCA2 UNC5B ATP5MK PRKCA C1orf105 FEZ1 ZNF219 PCDH19 C1QTNF5 ZNF700 CHCHD6 CKAP5 HNRNPUL1 PYCARD PCSK9 B3GALNT1 ZCCHC24 ADISSP RRM2B DDIT3 FITM1 B3GALT2 SSR2 GFPT2 RNF40 HOXC9 HNRNPA1 RPL37 SLC47A2 ITGB7 TBC1D17 RPS6KC1 SMAD6 CCDC85B MARCHF4 CS PHRF1 TPM1 KCTD12 SVIL TMEM175 SIX2 ADK PPL RRAS2 DARS1 GGA2 CCN2 FIBP CBS FAM89A TJP2 DAAM1 MT1G GEMIN4 TMEM54 CWF19L1 CLN6 HOXA9 MT1F RAB17 GREM1 DAPK1 CLEC16A NFASC SNRPA H1-2 NUP50 AK3 SNAP23 GABARAPL2 PRRX2 RASSF2 DIAPH3 CHEK2 SGIP1 ZBTB22 YEATS4 COASY SDC2 NLN TMEFF2 NTN4 PCDH7 THRA MUL1 ATG4A FN1 PTPN2 OGG1 COL13A1 LYN AMMECR1 NHLRC3 GLRB IGF2 AK1 HYI THG1L WSB2 EIF3D HRC FAM110A SQOR EBF1 PHLDA2 FTH1 BCL7C TOP1MT RRAD CPZ CD68 SUMO2 ANK2 ALKBH3 ZNF423 FAM76A CCDC28B LAMB3 TMEM25 SUGT1 DHX35 DDX51 EFNB1 CKAP2L TRERF1 SLC35B2 RBMS2 IGFBP5 PRKCD FAP SH3BGR LSM6 ELP4 LMO4 ABLIM3 ZNF75D BIN3 ULK4 ASAP1 ZNF26 PTMS ACVR2A PLEKHA1 RUNX3 ALMS1 PLTP FANCC SYTL3 PRDX2 GBA1 RUSC2 BTBD2 DOCK1 SLC9A7 KAZALD1 MATN2 KCTD5 DUSP12 INTS12 PGD C9orf78 TROAP MAP1LC3A COL15A1 TNPO1 ARHGAP42 DUSP22 SBDS SHF ATP6V0E2 TSTD1 HES1 COMMD1 CEP55 THSD1 ILF3 HMBS TNNI1 CCDC18 SEMA3B NUP62 SHCBP1 ITGB1BP1 IRF3 LDHA SEPHS1 LAPTM4A PLBD2 GOLIM4 SLC16A5 DIP2B FAM178B MTRR LMNB2 UBAC2 AP3M1 DHCR7 KRT81 IFTAP NKIRAS2 HELLS RPP21 LTBP3 ZC3H4 CREBL2 TMEM134 PSEN2 DDX56 NUDT7 LARP1 SLC36A4 KIF18A ATP2B4 DOLPP1 PAAF1 ANKRD6 AQP1 UBTD1 RBBP7 BLCAP PHF19 DUSP10 ZNF589 ATP9A PARVA PAK2 HAUS8 SLC44A3 GALC FCHSD2 FHOD1 MBP ETFDH AASS SPCS3 NUCLEOLIN TBX1 APBB2 MYG1 CFB CXCL12 APOC1 GSTA4 OCEL1 UBL5 ZSWIM3 LARP4B SLC27A3 PDE1A MLKL AP2B1 KPNA2 ZNF823 PSMC3IP ITGA7 PPM1F KLHL2 PTMA ARNT2 RNF41 NAGLU CCNL2 ANAPC1 TK1 TOMM7 SMS PLXND1 PNMA8A HYOU1 MCM2 L1CAM GSTM3 KHNYN ITFG2 RBP1 TUBA4A STAT4 MID1 ACYP2 GON4L PPFIA4 ACTA2 KPNA5 STC2 TGFB3 INPP5K COX10 LHFPL2 CITED2 CUTA L3MBTL3 RTL10 IGSF3 NRM PC ZDHHC1 SUSD3 RXRA CAMK2N1 PGF WDFY2 C22orf39 ALDH4A1 SAP30L USP48 APIP ARHGEF7 LRRC8B RAVER1 SRL DCAF6 LSP1 EGFLAM GGA3 LRP4 TIMP2 CENPV ACSL3 MYL10 CLPTM1 STARD13 AKAP13 PIBF1 UBE2D4 PDE5A FOXO1 TTC38 AARS1 NOX4 IL21R CDON JAG1 PRPF8 RAB11FIP3 SERPINF1 DOCK11 COL5A3 HEXB IGF2R MYL2 HOXA6 SLBP MARCHF3 PEG10 SASS6 MRPL21 HNMT PI4KB SNTB2 CCT6A AP1S1 APOL3 FES PARP3 MYO1D CYB5R2 SLC20A1 SDC1 TMEM51 HSPB2 COMMD4 CCDC85A NFE2L3 LIN7C KCNJ6 TRAPPC4 LRPAP1 ATF6B GRAMD1B CRMP1 APP OLFML2A NCEH1 SNAPC2 CCDC106 USP1 XPO4 FHOD3 BCAR3 SPAG1 FOXS1 RSBN1L NPAS2 PIK3R4 PLCE1 POM121C TNS1 PDZRN3 SAC3D1 CHCHD3 CLIC1 PTPRE ATP6V0D1 LAD1 DDX11 KIF22 LAYN RBM18 JPT1 DPYSL4 HNRNPM OGFOD1 COG2 NBEA CHD7 TANC1 CDC42EP2 DMD LAPTM5 PALM2AKAP2 ACSL1 RPLP0 E2F5 FANCE CSPG4 RNF213 NDRG1 TBX15 CALCOCO1 LDB3 ID3 SORCS2 GINS4 SPATS2L TRIP13 COL7A1 LFNG CSNK1G2 MGAT5 MMP11 CAP2 COL18A1 SLN DMPK AACS VCF1 SETD7 KANK1 HSP90AA1 MBOAT2 TMEM167B HES6 MTSS2 CALM1 AARS2 APH1A RIT1 LSM7 THAP1 RAP1GAP2 PRMT3 EPSTI1 FHL3 HMGCS1 CENPL SDSL LARP6 MLX RELL1 ZMIZ1 TCAP MLEC ITPR1 STRN3 UNKL ATP13A2 MED21 BTF3L4 LMO7 PSMG1 DGCR6 TMEM209 DPYSL3 SPART PAX7 TOP2A STX8 GLOD4 PMEPA1 DYNC1I1 DLX3 IRS1 JUP ANGPTL4 CNOT1 ENG SNX24 LDAF1 MAD1L1 PHF5A STXBP5 NT5E HDAC7 TCTN1 U2AF2 C2CD2 PLXNA1 TFB1M PLEKHA2 LIMK2 MCM7 LPIN1 MAST3 HDAC1 CLCN5 DIP2C BNIP3 DTNA PRICKLE1 TRIM29 NGF SLC25A39 PJA2 SPATA2L VIM TAS1R1 KRT19 MCM10 HMGB2 CARHSP1 NFKBIB TUB KCNS1 NTNG1 SEC61A1 RPL22 ITM2B SETD3 HIGD1A CASP9 LIN9 PODN CCBE1 ZNF195 NCAM1 SERINC1 ALG9 YWHAH MSRB3 FAM162A RHOC WDR4 C3orf52 TMEM101 ACOT11 CREBBP SMARCA4 ESD NIBAN1 KHSRP KNCN NFIA DLC1 SLC43A2 PEMT CREB5 GNB1L GPC4 TP53INP1 SH3GLB1 PKMYT1 CNOT12 CTHRC1 CISD2 FAM167A CCDC15 BCL9L SLC17A9 HMGN2 ZSCAN2 GHR NDST2 FNBP1L PGRMC1 RDH11 SEC31A ERCC1 DARS2 ELL2 PPHLN1 GPRC5C DOCK5 IFNGR2 MXD3 SRC HSD17B1 ACVRL1 RAB34 MT1X PLK1 LSM3 BRSK2 RAB40C IP6K3 APOBEC2 TFDP1 PPIH WDR37 SH3BP4 BTD CDK19 RPUSD3 DEDD GPM6B SLIT2 TGFB2 ADNP SETD2 ARRB1 RPP38 SRF MRGPRF LTAP1 PKNOX2 BGN DOCK7 SLC7A5 MRPL35 TWF1 LCAT GADD45A DNALI1 MAP4 SIM2 PPP2R1B IRX1 FAM193A MAP7D1 SCARA3 TNFRSF6B RGL2 ERCC6L JMJD7-PLA2G4B ZNF770 MFAP2 COX8A TIMM10 TMOD1 SEMA4B COMTD1 EFS STEAP3 PNKD MEF2C LRBA TTN SLC8A3 IQSEC1 IQCK AHCYL2 TNFRSF21 SORBS2 BCL2L12 IGFBP2 ALPK1 ZNF142 RARRES1 CAPN5 SNRNP25 VASH1 ULK1 ZNF707 PHF14 DES PSMB7 MYF5 NRIP3 NUDT14 DLX1 MFSD6 RORA YPEL2 POLR3K BACE1 ZFHX4 COL8A1 KIFC1 AFAP1 SLC40A1 CSRNP2 GLRX ZNF341 ST3GAL5 SPTBN1 GABPB1 GABRE CCNJL ETS1 DUSP23 NOL11 NDC80 VEGFB SNRPG SOCS2 CLSTN2 TEDC2 POP5 SGMS1 RFC3 PRR5-ARHGAP8 DENND2B MAZ GXYLT1 LYSMD4 SH3PXD2A THOC6 SMARCAL1 SCD5 HMGB1 SLC25A24 FBXO5 SLC9A1 ZWILCH HEYL ZNF609 POR RRM1 OCIAD2 TRRAP DIS3 SMAD9 SERPINB6 OSBPL6 IL32 MRTO4 ZNF365 SIDT2 SYT11 EXT1 ANXA1 LRRC32 COL16A1 ABHD15 PODXL FOXK1 DCN MACF1 HMGB3 TEAD4 MPDZ ANO2 LIPG PPRC1 BIRC5 RAC2 DSTN PSG5 NDUFS2 SSTR1 NFIX ABLIM1 ZMYM1 EEF1A2 MIB2 MGAT4B MAST2 RNF181 PFKFB4 LIMCH1 NBEAL2 GALK1 ABHD2 SMC3 ADAMTSL1 BCOR BRD9 KPRP FUCA2 GMPR ZNF581 POPDC1 MYO18A ADCY6 VSIR RAB9B CPA4 CDT1 SMG5 RIPK2 LANCL2 ARHGAP11B BLOC1S2 DEPDC7 ANAPC5 HCFC1R1 SHB RASD2 CRIM1 TULP4 FOXO4 RNF144B SLITRK4 TSPAN4 ZNF768 MBOAT7 CIP2A UBE2J1 DUSP6 DPP9 RER1 PKIG FILIP1 KBTBD11 ARL16 IL17D MEGF10 ZNF358 HDDC3 CALD1 TMEM64 ATP10A SLC39A11 CHD4 SLC25A42 H2AX MSH2 FLVCR2 FAIM GPM6A PRICKLE2 DACT3 SFRP4 AQR PTPN4 CCM2 RNASEH2A HTR7 TMEM108 LDLR GPR137 ST3GAL1 HSF2BP SHPK FSCN1 MRAS FBXO31 INPP4B PANX1 BCL2L1 ACACA CTCF RUVBL1 CYC1 CCNQ GALE POLR3H UBE2F PRPSAP1 BCL6 TPM3 RAI1 RNF149 CDKL3 ZNF274 RBM4 SCYL1 IL7R GPN2 COTL1 DECR1 COL6A2 CKMT2 GCHFR SSBP2 TSHZ1 CAND2 CSK PAK1 FAM89B CHLSN COMMD3 RASSF1 KNTC1 LMF2 CTPS2 KISS1 RAMP1 TSPAN9 ZBTB42 NFE2L1 FIBCD1 PRMT2IP SNPH TTPAL AGAP1 DMAC2 APOM PSMG3 LRP11 NECAP2 HAGH RNF214 ZBTB44 SAP18 PRKD1 SEMA7A PMS2 RASL10A EP400 DCPS SLC9D1 GNA11 SIPA1L2 TBC1D2B MBD1 USP10 ARL6IP5 TRNP1 RPS6KB1 BBS9 EPB41L3 GAB2 CEBPB STAC3 BEND5 KIAA0513 MYB PTGER4 TLN2 ZNF670 GTF3C6 EXOSC9 KREMEN2 AXL RASAL2 TIMM22 H2BC12 EXOC6 UBE2I LRCH3 GTF2IRD1 CYRIA ST6GALNAC4 DAD1 CTSH TOE1 PNPLA7 MTMR12 HAS1 CLASP1 MYH6 ALDOC TRIM25 PTDSS2 DCLRE1C MAEA TXNRD1 TMT1A PDK2 TSPAN33 FOSB TNNT3 ETS2 CNN1 SEC14L1 CACNB1 PRUNE2 COG5 CWF19L2 NECAB3 IRF1 GPR176 SEC22C SNX29 IGFBP4 SCRIB THOP1 KCTD9 NRXN2 ITGB3BP SFXN1 APBB1IP HOXC6 TOM1L2 GHDC ZNF668 DENND1B NDUFAF3 QPRT MYBPHL CARS2 PEPD HAS2 EVL DDX55 DSN1 CBX2 SEL1L3 WWTR1 DCAF5 ZFYVE19 LIX1L PLXNA2 TCF3 WRAP53 POLR2D RIN1 CASQ2 CASP7 NEIL2 PARP16 SLC29A1 AK2 TRAF5 PTGES STX2 SCG2 NCLN TSPAN2 MFF PDLIM3 CUX1 PPP2R2B RNF14 CKS1B RAI2 CMKLR1 PLCG2 TP53I3 FXYD1 PTPN13 STBD1 POLDIP3 NUMBL ARHGEF10 CHRD FRAS1 GLI2 TAF1D GNAI3 NCDN TRMT112 FYCO1 KCNAB1 RAB1B UBA52 ADAM19 ADPRS ABHD11 SACK1H TRA2B RALGPS2 OTUD4 AFAP1L1 IMPA2 NES RANBP1 FRY OXR1 DOK7 ADRA2A AKR7A3 ORMDL3 EML1 H2AJ NUBP1 FZD1 BTBD3 CENPH NDRG4 FZD6 SAMD11 REEP1 RAPH1 DCUN1D1 CNPY4 WEE1 PPP4R4 SACK1F SRP9 CEACAM16 OLFML3 LSM2 PPIC EZH2 LRRC45 ALDOA GNPDA1 PSMB5 VASH2 FOXP1 TMBIM4 JOSD1 SIRT2 DGUOK PALLD SUPT3H SERTAD2 C1orf122 ARPP19 XRCC4 LRRC17 DCP2 MARCHF2 PSAP PA2G4 SGCD CLIP3 PPP3CB SLC22A5 RDH10 AKR7A2 CHRNB1 ARSB NDUFS7 ASGR1 ADAMTSL3 PPP1R12B ARHGEF3 SERBP1 ANPEP DNAJB6 P2RX6 UCKL1 CDKN1C CORO7 HMGN3 NOTCH3 UTP23 C6orf15 C1R COQ10A CPPED1 TESK1 TNFRSF1B PTPRF MACROH2A1 ALDH3B1 MCM6 EGLN3 CTSZ TGFBR2 TRIM2 SLC35B4 PTPRA RASSF7 CRY2 FBXO21 C1QL4 RIPK1 PRKAB1 FAM174C SCAMP3 RNF135 PRDX6 NODAL SPRY1 KLC1 NPB GPC1 PDGFA PARD6A ZNF24 ING5 CDK5R1 NCK2 MYOM3 SMURF2 UNC45B E2F6 PACSIN1 PPFIBP2 LEMD2 CDC16 CLEC11A KDSR TNNC1 AFAP1L2 GPN1 NFATC1 ZNF275 LEO1 TRIB1 INSYN1 ACVR1B SHANK2 IGF2BP2 TPX2 UPF2 C6orf136 COQ3 BEND7 MRPL55 NR3C2 SEMA6A SLC22A23 PTPRG HOXA4 NR3C1 CTDSP1 ALDH1A2 KRT7 ATOH8 GOLGA3 SF3B1 NCOA3 FBXW8 VEZT CSDC2 UAP1L1 HEY1 MED14 NHERF1 ARID1A CNST ANTXR1 ZMYND19 FOXN3 DNM2 NDEL1 AP3M2 TPM4 IFI6 PAK4 DMAC2L JAG2 FBXW7 WWC1 UNC45A METAP1 STAT3 GPC6 SLC38A10 FBXO11 KIF4A PLCB4 CAV3 POSTN INHBE FASN TMEM120A KLF4 SLC25A37 DFFA PPP2R5D MYOM2 PIH1D1 SIL1 INHBB LRRC37B SLC49A4 SMYD2 OSBPL2 GTF2E2 BCL11A GCDH CNPY3 LOXL4 TTK PEDS1-UBE2V1 SLC25A10 KDM2A TNNT2 TINF2 TUBB LBH ANXA6 DNAAF10 TSPAN18 TCIRG1 AHCTF1 INTS6 UBR7 KRT80 ANKRD27 MTHFD1 ZP3 ARHGAP12 MRPS27 ITGA1 MYH1 EMILIN2 ZNF165 POMGNT1 HK1 SLC7A1 CAMK2D WBP2 MAP6D1 MYH7 DNAJA4 TRIP6 KLF5 FGF2 DENND1A SLC16A3 NR2F2 TACC2 FGF5 CCL2 ADAMTS6 ZMYND8 AGAP3 C11orf87 MYOG ADAMTSL2 SF3A1 DALRD3 CKLF C1orf21 MLLT6 ZNF598 SNRNP40 ASPSCR1 NMRAL1 TGFBRAP1 BNC1 CDC42EP5 NCOR2 COPS5 CLBA1 RAB40B SHD GSN TTC12 CFAP68 MRPL43 ANGPT1 YPEL3 SHISA2 IL6ST TLE1 AHNAK SOBP GOSR2 SOX11 E2F2 BANP DAGLA MCM5 CCT7 ANKRD34A WDR90 DNAJC8 CA12 GUK1 CKM IFT122 FRYL ATAD3A NGFR FERMT3 TBL2 MYL3 ST8SIA2 RPL36A BNIP3L SRPK2 ADAM15 PHETA1 DLL1 GNG7 LSS TTF2 ST6GAL1 HSCB ELP3 HK2 NCAPG2 ENTREP3 DCUN1D3 TNNC2 CYBA SATB2 SERPINA3 CAMK2G OSBPL1A CERKL DYNC1LI1 NICN1 ABHD5 MYO1B B3GALNT2 RNF216 COXFA4 TRAPPC6A ENAH PAFAH1B3 CHD1L PCBP2 ZNF485 ACD ATG5 XAF1 PTTG1 VAMP5 INPP5E ZNF337 CAPRIN1 ANXA2 MAMDC2 EED KCNH1 ABHD12 GADD45G CYB561D2 TEAD2 COBL CKS2 HHAT DDX10 ZEB2 NIBAN2 ZW10 CACNA1H BMS1 TM7SF2 SORBS1 ANKS1A GPRC5A ZBTB2 CHFR CCDC85C VDR ACTN4 PCYT2 MYADM LPCAT3 SYT7 MGMT SNTB1 DAG1 LIMS2 LRRN1 GPR137B PAQR5 CDC50A RPL34 MYL6B DKK1 DDB2 PIPOX FBXO17 CDK4 AP3B1 PLEKHM2 BUB1B ERBB3 SGK3 TAMALIN AFG2B VKORC1 ECHDC3 SIVA1 MAP4K4 CORO2B ATXN1 RGS20 BUB3 ACTG1 MXRA7 MRPL16 FERMT1 NME6 SLC6A9 CHMP1A COQ2 CGB8 SHISA4 KLHL7 RASSF4 POLR2L NUDT15 CISD1 YBX1 SLC67A1 RNF217 TCF19 ARHGAP9 STRADB GPI SLC12A4 JPH2 IFFO1 GMPS MRPL39 CRIP2 MAL GBGT1 SREBF1 SLC25A40 NFATC2IP ENO1 RINL MYOD1 POGZ GRB2 MRPS9 SPC24 VSIG10 EPHB3 LPXN NPPA TEAD3 HADHA CPSF1 HYLS1 FBLIM1 AK5 ENPP4 DENND11 RCSD1 STX16 PRR11 DRAP1 LAMA4 STMN1 PIK3R2 ACTL6A LIMS1 GDPD5 SNN MACROH2A2 RYR1 VGLL2 SNRPD2 UBE2G1 TUFM MYL5 RNF150 CFAP418 TRIB2 CCNY ACTA1 ZC3H14 SLC19A1 HNRNPU CYB5B COX7A1 MT1H RCE1 NEIL3 RARS2 ZNF174 DHX9 ATG7 NT5C
Column: 13287_2018_1118_MOESM7_ESM.xlsx-Women-Gene_Symbol

Paper: PMC6332625 (part 1 of 3)
